Paper: PMC3823967
Gene lists read by software from the paper's tables and supplementary files (Rummagene). Names were converted to human gene symbols, whatever the organism studied; row order is not kept.

Column: pone.0079016.s004.doc-0-Unnamed_0; pone.0079016.s005.doc-0-Unnamed_0
Caption: keratinocyte-derived chemokine (KC) and GM-CSF, were significantly increased at 6 h after poly(I:C) challenge (**Table S1**)  Cytokine levels in bronchoalveolar lavage fluid of cigarette smoke-exposed mice treated with thioredoxin or saline 6 hours after poly(I:C) challenge. (DOC)  Click here for additional data file
Genes (13): CALCA, CCL2, CCL5, IFNG, IL10, IL13, IL17A, IL2, IL3, IL4, IL5, IL6, IL9
